Gene lists read by software from the paper's tables and supplementary files (Rummagene). Names were converted to human gene symbols, whatever the organism studied; row order is not kept.

Genes (8): DEGS1, MEF2A, MEF2C, MSTN, MTOR, MYF5, MYF6, MYOD1
Column: skaa271.nxml--Item
Caption: MMHAC on day 18 of lactation. Muscle development-related genes were measured in longissimus muscle (**Table 13**)  Supplemental effects of MMHAC in sow diets on the expression of key mRNA related to muscle development of suckling pigletsDay 1 of lactation, × 10–6MEF2CMSTNMYOD1MYF5MRF4MEF2ADEGS1MTORDay 18 of lactation, × 10–6

Paper: PMC7507415
